Source: Rummagene, which extracts columns of genes from supplementary tables. Genes are given as human symbols even where the study used another organism, and not in the table's order.

Genes (39): ANXA5, ALDH9A1, PYGM, TNNT3, MYL6B, HSPB1, TNNT1, HSPB6, GOT1, FABP3, ACADS, PKM, CCT2, FBP2, USP14, CAVIN1, CRYAB, CFL2, MYOZ1, ECH1, ENO1, ANKRD2, TRIM72, MYBPC1, GLOD4, ENO3, SOD2, ACTA1, MYL2, PSMA1, CAPZA2, PSMB4, CKM, ALDH2, PRDX2, GAPDH, CA3, TPI1, TNNC2
Column: ijms-22-04205.nxml--Symbol
Caption: spots were found to be differentially expressed and sixty-three were identified by mass spectrometry (**Table 2**)  Identification of differentially expressed protein in vastus lateralis muscle of young (YO), healthy elderly (EL) and elderly with metabolic syndrome (S)YO vs. SXMYL6BMYL2MYBPC1ACTA1TNNT3TNNT1TNNC2CAPZA2CFL2ANKRD2MYOZ1CKMPYGMTPI1GAPDHENO3ENO1PKMFBP2GOT1FABP3ACADSECH1CA3PRDX2SOD2ALDH2ALDH9A1GLOD4HSPB6HSPB1CRYABCCT2USP14PSMA1PSMB4ANXA5TRIM72PTRF

Paper: PMC8074053
